Source: Rummagene, which extracts columns of genes from supplementary tables. Genes are given as human symbols even where the study used another organism, and not in the table's order.

Genes (2464): AACS AAK1 AARS1 AASDHPPT AATF ABCA5 ABCC1 ABCD3 ABCF1 ABI1 ABITRAM ABLIM1 ABRAXAS2 ACAA1 ACADM ACADVL ACAP2 ACAT1 ACBD3 ACLY ACO2 ACP1 ACP2 ACSL1 ACSL3 ACTB ACTG1 ACTR10 ACTR1A ACTR2 ACTR3 ACTR6 ACVR1B ACVR2A ADAM10 ADAR ADD1 ADD3 ADGRD2 ADH5 ADI1 ADIPOR2 ADK AFF1 AFTPH AGAP5 AGFG1 AGPAT5 AHCTF1 AHCY AHCYL1 AHNAK AHSA1 AIMP2 AKAP1 AKAP13 AKAP17A AKAP9 AKR1A1 AKR1B1 AKR7A2 AKTIP ALAD ALDH2 ALDH3A2 ALDH9A1 ALDOA ALG5 ALKBH1 ALS2CL AMBRA1 AMD1 AMZ2 ANAPC13 ANAPC5 ANGEL2 ANKHD1 ANKMY2 ANKRD10 ANKRD11 ANKRD17 ANKRD27 ANKRD28 ANKRD49 ANKZF1 ANP32A ANP32B ANP32E ANXA11 ANXA7 AP1S2 AP2M1 AP2S1 AP3D1 AP3S2 AP5M1 APC APEX1 API5 APLP2 APMAP APOC1 APOL2 APP APPL1 APRT ARCN1 ARF1 ARF4 ARF6 ARFGAP2 ARFGAP3 ARFGEF1 ARGLU1 ARHGAP1 ARHGDIB ARHGEF2 ARID1A ARID4B ARIH1 ARL1 ARL10 ARL2 ARL2BP ARL3 ARL5A ARL6IP1 ARL6IP4 ARL6IP5 ARL8B ARMC1 ARPC1A ARPC2 ARPC3 ARPC5 ARPC5L ARPP19 ARSD ASAH1 ASAP3 ASB8 ASF1A ASH2L ASXL1 ASXL2 ATF4 ATG12 ATG3 ATG9A ATIC ATMIN ATOX1 ATP1A1 ATP1B3 ATP2B1 ATP2B4 ATP5F1A ATP5F1B ATP5F1C ATP5F1D ATP5F1E ATP5IF1 ATP5MC1 ATP5MC2 ATP5MC3 ATP5ME ATP5MF ATP5MG ATP5MJ ATP5PB ATP5PD ATP5PF ATP6AP1 ATP6AP2 ATP6V0B ATP6V0C ATP6V0D1 ATP6V0E1 ATP6V1A ATP6V1B2 ATP6V1D ATP6V1E1 ATP6V1F ATP6V1G1 ATP6V1H ATP8B1 ATR ATRAID ATRX ATXN10 ATXN7L3B AUP1 AURKAIP1 AZI2 B2M B4GALT4 BAG1 BAG6 BANP BAZ1B BAZ2A BBX BCAP31 BCAS2 BCKDHA BCL6 BCL7B BCLAF1 BECN1 BICD1 BICD2 BICRA BICRAL BIN2 BIRC2 BLCAP BLOC1S1 BLTP1 BLTP2 BLTP3B BLVRA BMAL1 BMI1 BMS1 BNIP3L BRD1 BRD2 BRD3 BRD8 BTBD1 BTF3 BTG1 BTG2 BTN3A2 BUB3 BUD23 BUD31 BZW1 BZW2 C11orf58 C19orf53 C1QBP C1orf174 C2CD5 C3orf62 C5orf15 C6orf62 C9orf78 CAB39 CABIN1 CACNG4 CACYBP CADM1 CALCOCO1 CALCOCO2 CALD1 CALM1 CALM2 CALM3 CALU CAMLG CANT1 CANX CAP1 CAPN2 CAPNS1 CAPZA1 CAPZA2 CAPZB CARS1 CASC3 CASK CAST CAT CBX1 CBX3 CBX5 CBX7 CBY1 CCDC28A CCDC69 CCDC90B CCL22 CCNB1IP1 CCNC CCNG2 CCNI CCNL1 CCNL2 CCNT2 CCT2 CCT3 CCT4 CCT5 CCT6A CCT7 CCT8 CD164 CD2BP2 CD47 CD59 CD63 CD74 CD81 CD82 CD99 CDC123 CDC16 CDC34 CDC37 CDC42 CDC5L CDIPT CDK11A CDK13 CDK17 CDK2AP1 CDK4 CDK5RAP1 CDK5RAP3 CDV3 CEBPB CEBPZ CELF2 CEP350 CEP68 CERT1 CES2 CETN2 CFAP20 CFAP206 CFAP298 CFH CFL1 CFLAR CHCHD3 CHCHD7 CHD1L CHD4 CHD9 CHKB CHMP1A CHMP2A CHMP2B CHMP4A CHMP5 CHN1 CHST15 CHSY1 CHTOP CIAO1 CIAO2B CIAPIN1 CIB1 CIRBP CISD1 CITED2 CKAP4 CLASP2 CLASRP CLCN3 CLIC4 CLINT1 CLIP1 CLK1 CLNS1A CLSTN1 CLTA CLTC CMPK1 CNBP CNDP2 CNIH4 CNOT1 CNOT12 CNOT2 CNOT7 CNP CNPPD1 CNPY2 COA3 COA8 COG5 COG8 COIL COL6A1 COMMD3 COMMD8 COMMD9 COMT COPA COPB1 COPS2 COPS3 COPS4 COPS5 COPS6 COPS8 COPZ1 COPZ2 COQ9 COX11 COX4I1 COX5A COX5B COX6B1 COX6C COX7A2 COX7A2L COX7B COX7C COX8A COXFA4 CPSF1 CPSF4 CPSF7 CPT1A CRBN CREBBP CREBL2 CREG1 CRIPT CRK CRKL CROT CRTC3 CRY1 CS CSDE1 CSE1L CSF1 CSNK1A1 CSNK1G2 CSNK2A1 CSNK2B CSPP1 CSTB CSTF3 CTBP1 CTBP2 CTCF CTDNEP1 CTDSP2 CTNNA1 CTNNB1 CTSA CTSB CTSH CUEDC2 CUL1 CUL3 CUL4A CUL4B CUL5 CUTA CXXC1 CYB5A CYB5B CYB5R1 CYB5R3 CYC1 CYCS CYFIP1 CYLD CYP27A1 CYP3A4 CYP4F12 CYRIB CYTH2 CZIB DAD1 DAP3 DAPP1 DARS1 DAZAP2 DBI DBT DCAF6 DCAF7 DCLRE1C DCN DCP1A DCPH1 DCTD DCTN1 DCTN2 DCTN3 DCTPP1 DCXR DDB1 DDIT4 DDR1 DDRGK1 DDX1 DDX17 DDX18 DDX19A DDX21 DDX23 DDX24 DDX27 DDX3X DDX42 DDX47 DDX5 DDX50 DECR1 DECR2 DEDD DEGS1 DEK DELE1 DENND4B DENND4C DENND5B DENR DERL1 DESI1 DESI2 DEXI DGCR2 DGUOK DHRS2 DHX15 DHX16 DHX29 DHX30 DHX32 DHX38 DHX40 DIABLO DICER1 DIDO1 DIMT1 DIP2A DKC1 DLG1 DMAC2 DMWD DNAAF5 DNAJA1 DNAJA2 DNAJA3 DNAJB1 DNAJB12 DNAJB2 DNAJB6 DNAJB9 DNAJC1 DNAJC11 DNAJC13 DNAJC15 DNAJC25 DPF2 DPH1 DPH5 DPM1 DPP3 DPP8 DR1 DRC4 DRG1 DRG2 DROSHA DST DSTN DTX4 DUSP1 DUSP3 DUT DVL1 DVL3 DYNC1H1 DYNC1LI1 DYNC1LI2 DYNLL1 DYNLRB1 DYNLT1 DYNLT3 DYRK2 E2F3 EBAG9 EBP ECD ECH1 ECHS1 ECPAS ECSIT EDF1 EDRF1 EED EEF1D EEF1E1 EEF2 EFCAB14 EFEMP2 EFNA3 EFR3A EGR1 EHBP1 EIF1 EIF1AX EIF1B EIF2AK1 EIF2B1 EIF2B3 EIF2B4 EIF2S1 EIF2S2 EIF3A EIF3B EIF3CL EIF3D EIF3E EIF3G EIF3H EIF3I EIF3J EIF3K EIF3L EIF3M EIF4A2 EIF4A3 EIF4B EIF4E EIF4EBP1 EIF4EBP2 EIF4G1 EIF4G2 EIF4G3 EIF4H EIF5 EIF5B EIPR1 ELAC2 ELAVL1 ELF1 ELF2 ELK1 ELMO2 ELOA ELOB ELOC ELOVL5 ELP3 EMC2 EMC7 EMD EMSY ENGASE ENO1 ENSA ENTPD4 ENTPD6 ENTREP3 ENY2 EPM2AIP1 EPOR EPRS1 EPS15 EPS15L1 ERBIN ERCC1 ERCC5 ERG28 ERGIC2 ERGIC3 ERH ERLIN1 ERN2 ERP29 ESD ESF1 ESYT1 ETFA ETFB EWSR1 EXOC1 EXOC3 EXOC7 EXOSC7 EZH1 FADS3 FAF1 FAHD2A FAM120A FAM162A FAM168B FAM20B FAM222B FAM32A FAM3C FAM50A FAM53B FAM89B FAM8A1 FAN1 FARS2 FASTKD1 FAXDC2 FBL FBXL5 FBXO11 FBXO21 FBXO34 FBXO38 FBXO42 FBXO7 FBXO9 FBXW11 FBXW4 FBXW7 FCF1 FDFT1 FDPS FEM1B FEZ2 FGFR1 FH FHL1 FIS1 FKBP15 FKBP1A FKBP3 FKBP4 FLCN FLNB FLOT1 FMR1 FN3KRP FNBP1 FNTA FOXJ2 FOXJ3 FOXK2 FOXN3 FOXO1 FRYL FTO FUBP1 FURIN FUS FUT6 FXR1 G3BP1 G3BP2 GAB2 GABARAP GABARAPL2 GALNT1 GANAB GAPDH GAPVD1 GAR1 GAS6 GATD3 GCC2 GCN1 GDI1 GDI2 GFOD1 GGA1 GGCT GGNBP2 GHITM GID8 GIGYF2 GLG1 GLI3 GLO1 GLOD4 GLP1R GLRX5 GLS GLT8D1 GLUD1 GLUL GMEB2 GMFB GNAI2 GNAI3 GNAO1 GNAS GNB1 GNG5B GNL2 GNL3 GNPAT GNPDA1 GNPTAB GNS GOLGA3 GOLGA4 GOLGA7 GOLGA8A GOLPH3 GOLPH3L GORASP2 GOSR1 GOT2 GPATCH8 GPBP1L1 GPHRA GPI GPN3 GPR107 GPS2 GPX4 GRB2 GREB1 GRHPR GRK2 GRK6 GRN GSTM4 GSTO1 GSTP1 GSTZ1 GTF2A2 GTF2H3 GTF2H5 GTF2I GTF3A GTF3C2 GTPBP4 GUK1 GUSB GYPC H2AZ1 H2AZ2 H3-3B H3-5 HACD2 HADHA HADHB HARS1 HAX1 HBB HBP1 HCFC1 HCFC1R1 HDAC2 HDAC3 HDDC2 HDGF HDLBP HEG1 HELZ HERC1 HERPUD1 HEXB HEXIM1 HIF1A HIF1AN HIGD1A HINT1 HIRIP3 HIVEP2 HK1 HLA-A HLA-B HLA-C HLA-DPA1 HLA-DPB1 HLA-DRB1 HLA-DRB4 HLA-E HLA-F HLA-G HMBOX1 HMG20A HMGA1 HMGB1 HMGB2 HMGCL HMGCR HMGN1 HMGN3 HMGN4 HNF1B HNRNPA0 HNRNPA1 HNRNPA2B1 HNRNPA3 HNRNPAB HNRNPC HNRNPD HNRNPDL HNRNPF HNRNPH1 HNRNPH2 HNRNPH3 HNRNPK HNRNPM HNRNPR HNRNPU HNRNPUL1 HP HP1BP3 HPF1 HPRT1 HRAS HRH1 HSBP1 HSD17B12 HSD17B4 HSP90AA1 HSP90AB1 HSP90B1 HSPA13 HSPA1A HSPA1B HSPA4 HSPA5 HSPA9 HSPB1 HSPE1 HSPH1 HTATIP2 HTATSF1 HUWE1 IARS1 IARS2 IBTK ICE2 ICMT ID2 IDE IDH3B IDH3G IDI1 IDS IER5 IFFO1 IFI16 IFI30 IFITM1 IFITM2 IFITM3 IFNAR2 IFNGR1 IFNGR2 IFRD1 IFT25 IFT57 IGBP1 IGFBP7 IK IKBKB IL6ST ILF3 ILK ILRUN IMMT IMP3 IMP4 IMPA1 IMPDH2 ING3 INPP1 INSIG2 INTS11 INTS8 IPO5 IPO7 IPO9 IQCB1 IQGAP1 IRGQ IRS2 ISCA1 ISCU ITFG1 ITGAE ITGB1 ITGB1BP1 ITGB3BP ITM2A ITM2B ITPA ITSN1 ITSN2 IVNS1ABP JAK1 JAM3 JMJD1C JMJD6 JOSD1 JRK JTB JUN JUND KARS1 KAT6A KCMF1 KCTD17 KCTD2 KCTD7 KDM2A KDM3B KDM5A KDM6B KDSR KHDC4 KHDRBS1 KIAA0232 KIAA0586 KIF1C KIF23 KIF5B KIFAP3 KIR2DL5B KLHDC10 KLHDC2 KLHDC3 KLHL21 KLHL24 KLHL9 KMT5B KPNA1 KPNA3 KPNA6 KPNB1 KRAS KRR1 KRT10 KTN1 KYAT3 LAMP1 LAMP2 LAMTOR5 LANCL1 LAP3 LAPTM4A LARP1 LARP4 LARP7 LARS1 LASP1 LBX2 LCMT1 LDHA LDHB LEMD3 LEPROT LETMD1 LGALS1 LGALS3 LGI2 LIN7C LIPA LITAF LLGL1 LMAN2L LMBRD1 LMF2 LMNA LMO2 LMO4 LPIN1 LPP LRCH4 LRPAP1 LRPPRC LRRC40 LRRC47 LRRC8D LRRFIP1 LSG1 LSM1 LSM14A LSM3 LSM4 LSM5 LSM6 LSS LTA4H LTN1 LUC7L2 LUC7L3 LUZP1 LYRM1 LYST M6PR MACF1 MACROH2A1 MACROH2A2 MAEA MAFG MAGED1 MAGED2 MAGOH MAN1A1 MAN1A2 MAN2A1 MAN2A2 MAP1LC3B MAP2K3 MAP2K5 MAP3K4 MAP4 MAP4K5 MAP7D1 MAPK1 MAPK14 MAPK1IP1L MAPK6 MAPKAPK2 MAPRE1 MAPRE2 MARCHF6 MARCHF7 MARCKS MARF1 MARK3 MAT2A MAT2B MATR3 MAU2 MAX MAZ MBD1 MBD4 MBNL1 MBNL2 MBOAT2 MBOAT7 MBP MBTPS1 MCAM MCCC1 MCCC2 MCFD2 MCL1 MCM3 MCM3AP MCM4 MCM6 MCM7 MCOLN1 MCUR1 MDC1 MDH1 MDH2 MDN1 MEAF6 MED13 MED13L MED14 MED23 MED4 MED7 MEF2A METAP1 METAP2 METTL13 METTL17 METTL5 METTL9 MFN2 MFSD1 MGAT5 MGST3 MIA2 MICAL2 MICU2 MID1IP1 MIEF1 MKNK2 MKRN1 MLEC MLF2 MLH1 MLX MLXIP MMADHC MME MOB4 MON2 MORC2 MORF4L1 MORF4L2 MPC1 MPC2 MPHOSPH6 MPPE1 MPRIP MRFAP1L1 MRM2 MROH7 MRPL17 MRPL18 MRPL20 MRPL24 MRPL28 MRPL3 MRPL33 MRPL34 MRPL49 MRPL57 MRPL9 MRPS10 MRPS18B MRPS27 MRPS31 MRPS33 MRTFB MRTO4 MSH6 MSN MSRA MSRB1 MT-ND5 MT1E MT1F MT1H MT1X MT2A MTA1 MTCH1 MTCH2 MTCP1 MTDH MTERF3 MTF2 MTHFD1 MTIF2 MTMR1 MTMR2 MTMR3 MTMR4 MTMR9 MTO1 MTR MTREX MTSS1 MUL1 MVK MXI1 MYCBP2 MYDGF MYH11 MYL10 MYL12A MYL12B MYL6 MYL6B MYO1C MYO9A MYOD1 MZT2A MZT2B N4BP1 N4BP2L1 N4BP2L2 NAA16 NAA50 NAA60 NACA NADK NAE1 NAGK NAMPT NANS NAP1L1 NAPA NARS1 NASP NAT10 NAXD NBAS NBPF1 NBPF15 NBR1 NCBP2 NCK2 NCOA1 NCOA2 NCOA3 NCOA4 NCOA6 NCOR1 NCOR2 NCSTN NDEL1 NDFIP1 NDRG1 NDRG3 NDUFA1 NDUFA10 NDUFA13 NDUFA2 NDUFA3 NDUFA5 NDUFA6 NDUFA7 NDUFA9 NDUFAB1 NDUFAF4 NDUFB1 NDUFB11 NDUFB2 NDUFB3 NDUFB4 NDUFB5 NDUFB6 NDUFB7 NDUFB8 NDUFC1 NDUFC2 NDUFS2 NDUFS3 NDUFS4 NDUFS5 NDUFS6 NDUFS8 NDUFV1 NDUFV2 NECAP2 NEDD8 NEK7 NEK9 NELFA NELFCD NELFE NEMF NENF NF1 NF2 NFATC2IP NFE2L1 NFE2L2 NFKBIA NFU1 NFYB NFYC NGDN NGRN NHP2 NIF3L1 NIPA2 NIPBL NIPSNAP1 NISCH NKRF NKTR NME2 NMT1 NOL12 NOL6 NOL7 NOL9 NOLC1 NOMO1 NONO NOP10 NOP53 NOP56 NOSIP NOTCH2 NPC2 NPEPPS NPLOC4 NPM1 NPTN NR2C1 NR3C1 NRBP1 NRDC NRG2 NSA2 NSF NSFL1C NSG2 NSL1 NSMAF NSMCE4A NT5C2 NTAN1 NTAQ1 NUCKS1 NUDCD3 NUDT15 NUDT3 NUDT4 NUMA1 NUP133 NUP153 NUP43 NUP50 NUP93 NUTF2 OAT OAZ1 OAZ2 ODR4 OFD1 OGA OGT OLA1 OPA1 OS9 OSBP OSBPL8 OSBPL9 OSGEPL1 OTUB1 OTUD4 OXA1L P2RX4 P4HA1 P4HB PA2G4 PABPC1 PABPC3 PABPN1 PACSIN2 PAFAH1B1 PAIP1 PAK2 PAK4 PALM2AKAP2 PANK2 PANK3 PAPOLA PAPSS1 PARK7 PARL PARN PBRM1 PBX3 PBXIP1 PCBP2 PCGF1 PCGF3 PCLAF PCM1 PCMT1 PCMTD2 PCNP PCNT PDCD10 PDCD4 PDCD6 PDCD6IP PDCL PDE4C PDE6G PDE8A PDHA1 PDHB PDHX PDIA3 PDIA6 PDLIM5 PDPK1 PDS5A PDXDC1 PDXK PEA15 PEBP1 PEDS1 PELI1 PER1 PER2 PEX11B PEX19 PFDN2 PFDN4 PFDN5 PFKFB3 PGAM1 PGAP2 PGD PGK1 PGM1 PGRMC1 PGRMC2 PHB1 PHB2 PHF11 PHF20 PHF3 PHIP PHKB PHTF2 PI4KA PI4KB PIAS1 PICALM PIGC PIGF PIGG PIGP PIGT PIH1D1 PIK3C2A PIK3C2B PIK3R1 PIK3R4 PIN1 PIN4 PINK1 PIP4K2B PIP4K2C PITPNA PITPNB PITRM1 PJA2 PKD1 PKM PKMYT1 PKN2 PLCB1 PLCD1 PLEKHB2 PLIN3 PLPBP PLXNA1 PMPCA PMPCB PMVK PNISR PNN PNO1 PNPLA2 PNPLA4 PNRC1 POGZ POLB POLD2 POLDIP2 POLDIP3 POLG POLR1B POLR1D POLR2B POLR2C POLR2E POLR2F POLR2G POLR2H POLR2I POLR2K POLR2L POMP POT1 PPA1 PPA2 PPARD PPCS PPFIA1 PPIB PPID PPIF PPIG PPIH PPM1A PPM1B PPME1 PPP1CA PPP1CB PPP1CC PPP1R11 PPP1R12A PPP1R7 PPP1R8 PPP2CA PPP2CB PPP2R1A PPP2R2A PPP2R5A PPP2R5C PPP3CA PPP3CB PPP4R1 PPP4R3B PPP6C PPT1 PPT2 PQBP1 PRCP PRDM2 PRDM4 PRDX1 PRDX2 PRDX3 PRDX6 PREPL PRF1 PRICKLE4 PRKACA PRKAG1 PRKAR1A PRKAR2A PRKCSH PRKRIP1 PRMT1 PRNP PRP4K PRPF19 PRPF4 PRPF40A PRPF6 PRPF8 PRRC2B PRRC2C PRUNE1 PSAP PSIP1 PSMA1 PSMA2 PSMA4 PSMA7 PSMB1 PSMB2 PSMB3 PSMB4 PSMB5 PSMB6 PSMB7 PSMC2 PSMC4 PSMC5 PSMC6 PSMD1 PSMD10 PSMD11 PSMD12 PSMD13 PSMD14 PSMD2 PSMD3 PSMD4 PSMD6 PSMD7 PSMD8 PSMD9 PSME1 PSME3 PSMF1 PSMG2 PTBP1 PTCD1 PTCD3 PTDSS1 PTGER3 PTGES3 PTOV1 PTP4A1 PTP4A2 PTPN11 PTPN13 PTPN2 PTTG1 PTTG1IP PUF60 PUM1 PUM2 PUM3 PURA PWP1 QKI QRICH1 R3HCC1 R3HDM2 R3HDM4 RAB11A RAB11FIP2 RAB14 RAB1A RAB1B RAB21 RAB2A RAB31 RAB3GAP1 RAB3GAP2 RAB4A RAB5A RAB5C RAB5IF RAB6A RAB7A RAB8A RAB9A RABGAP1 RABGGTB RAC1 RACK1 RAD1 RAD21 RAD23A RAD23B RAE1 RAF1 RALB RALBP1 RALGAPB RAN RANBP1 RANBP2 RANBP3 RANBP6 RANBP9 RAP1A RAP2C RAPGEF2 RASA1 RB1 RB1CC1 RBBP4 RBBP6 RBBP7 RBFA RBL2 RBM14 RBM22 RBM25 RBM26 RBM34 RBM39 RBM4 RBM5 RBMS1 RBPJ RCN2 RDH11 RDH14 REEP5 RELA REPIN1 RER1 RERE RETREG3 REV3L REX1BD REXO2 RFC4 RFK RFX5 RGPD3 RGS3 RHBG RHOA RHOD RHOG RHOQ RHOT1 RIC8A RING1 RIOK3 RIOX2 RITA1 RLIG1 RMND5A RNASET2 RNF10 RNF103 RNF11 RNF114 RNF126 RNF13 RNF139 RNF167 RNF187 RNF220 RNF34 RNF4 RNF5 RNF6 RNH1 RO60 ROCK1 ROCK2 RPA1 RPA2 RPF1 RPL11 RPL13 RPL15 RPL18 RPL18A RPL22 RPL26L1 RPL27 RPL28 RPL3 RPL30 RPL31 RPL34 RPL35 RPL35A RPL36 RPL36A RPL36AL RPL37 RPL37A RPL5 RPL8 RPL9 RPLP2 RPN1 RPN2 RPRD2 RPS10 RPS14 RPS16 RPS17 RPS18 RPS19 RPS20 RPS21 RPS24 RPS27L RPS29 RPS3 RPS4X RPS5 RPS6 RPS6KA2 RPS6KA4 RPS7 RPS9 RRAGA RRAGC RRBP1 RRM1 RRP1B RRS1 RSAD1 RSRC1 RSRC2 RSRP1 RTCA RTCB RTF1 RTL8C RTN4 RTRAF RUBCN RUFY1 RUFY3 RUVBL2 RWDD1 RYBP RYK S100A10 SACM1L SAE1 SAFB SALL2 SAMM50 SAP18 SAR1A SAR1B SARAF SART1 SART3 SASH1 SAT1 SATB1 SCAF11 SCAMP1 SCAMP3 SCAP SCD5 SCFD1 SCML2 SCP2 SDCBP SDHB SDHD SDR39U1 SEC11A SEC13 SEC14L1 SEC16A SEC23A SEC24C SEC31A SEC61A1 SEC61B SEC61G SEC62 SEC63 SECISBP2 SECISBP2L SEL1L SELENOW SEMA3F SEMA4A SENP5 SENP6 SEPHS1 SEPHS2 SERBP1 SERF2 SERINC1 SERINC3 SERP1 SET SETD1B SETD3 SF1 SF3A1 SF3B1 SF3B2 SF3B5 SFPQ SGF29 SGK1 SGSH SH3BGRL SH3BGRL3 SH3BP5 SH3GLB1 SH3YL1 SHARPIN SHLD2 SHMT2 SHOC2 SIAH1 SIDT2 SIK3 SIPA1L3 SIRT1 SKIC3 SKIC8 SKP1 SLBP SLC11A2 SLC12A7 SLC1A4 SLC25A11 SLC25A3 SLC25A36 SLC25A4 SLC25A5 SLC25A6 SLC30A5 SLC35B1 SLC35E1 SLC35E2B SLC36A1 SLC38A2 SLC39A6 SLC5A3 SLC5A6 SLC7A8 SLC9A1 SLIRP SLTM SMAD5 SMAP1 SMARCA2 SMARCA4 SMARCA5 SMARCB1 SMARCE1 SMC1A SMG5 SMIM7 SMU1 SMURF2 SMYD2 SNAPC5 SNCA SND1 SNF8 SNRNP200 SNRNP27 SNRNP70 SNRPA SNRPB2 SNRPC SNRPD1 SNRPD2 SNRPD3 SNRPF SNRPN SNU13 SNW1 SNX11 SNX15 SNX17 SNX27 SNX3 SNX4 SNX5 SNX6 SOD1 SON SORBS3 SOS2 SP3 SPAG7 SPAG9 SPCS1 SPCS3 SPEN SPG21 SPG7 SPN SPOP SPSB3 SPTAN1 SPTBN1 SPTLC1 SQSTM1 SRGN SRI SRP14 SRP54 SRP72 SRPK1 SRPK2 SRPRA SRPRB SRRM1 SRRM2 SRRT SRSF1 SRSF11 SRSF2 SRSF3 SRSF4 SRSF5 SRSF6 SRSF7 SRSF8 SRSF9 SSB SSBP1 SSR1 SSR2 SSR4 ST13 ST6GALNAC2 STAG1 STAG2 STAM STAMBP STARD7 STAT1 STAT3 STAT5B STAU1 STIP1 STK24 STK38 STK38L STRAP STUB1 STX12 STX16 STX4 STX7 STXBP3 SUB1 SUCLA2 SUCLG1 SUCO SUGP1 SUGP2 SULT1A2 SUMO2 SUMO3 SUN1 SUN2 SUPT16H SURF1 SUZ12 SYF2 SYNCRIP SYNGR2 SYNRG SYPL1 SYT2 SZRD1 TAB2 TACC1 TAF10 TAF11 TAF1D TAF2 TAF6 TAF7 TAF9 TALDO1 TANK TARDBP TARS1 TASOR TASOR2 TAX1BP1 TAX1BP3 TBC1D15 TBC1D9B TBCB TBL1X TBL3 TCEA1 TCEAL1 TCEAL4 TCERG1 TCF12 TCF25 TCF4 TCF7 TDG TDP2 TERF2IP TEX2 TEX261 TFAP4 TFG TFR2 TFRC TGOLN2 THAP11 THOC2 THOC5 THOC7 THTPA THUMPD1 THYN1 TIAL1 TIMCC TIMM13 TIMM17A TIMM23 TIMM8B TIPARP TIPRL TLK1 TLK2 TM2D1 TM2D3 TM7SF2 TM9SF2 TM9SF3 TM9SF4 TMBIM1 TMBIM4 TMBIM6 TMCO1 TMED10 TMED2 TMED7 TMED9 TMEM106B TMEM109 TMEM126B TMEM131 TMEM147 TMEM161A TMEM164 TMEM184C TMEM222 TMEM258 TMEM41B TMEM43 TMEM50A TMEM50B TMEM59 TMEM87A TMEM9B TMSB10 TMT1A TMX2 TNFSF10 TNIP1 TNIP2 TNKS2 TNPO1 TNPO2 TNPO3 TOB1 TOB2 TOGARAM1 TOMM20 TOMM40 TOMM7 TOMM70 TOP1 TOP2B TOPORS TOX4 TPD52 TPD52L1 TPD52L2 TPGS2 TPI1 TPP2 TPR TPT1 TRA2A TRA2B TRADD TRAK1 TRAM1 TRAP1 TRAPPC12 TRAPPC4 TRAPPC8 TRIM33 TRIM44 TRIM8 TRIP12 TRIT1 TRMO TRMT112 TRMT61A TSC22D2 TSC22D3 TSFM TSG101 TSN TSNAX TSPAN13 TSPAN14 TSPAN3 TSPAN31 TSPYL1 TSPYL4 TSR1 TSR3 TTC1 TTC13 TTC19 TTC3 TUBA1A TUBA1B TUBA1C TUBA4A TUBB TUBB3 TUBB4B TUFM TUG1 TULP3 TWF1 TXN TXN2 TXNDC15 TXNDC5 TXNDC9 TXNIP TXNL1 TXNL4A U2AF1 U2AF2 U2SURP UBA1 UBA2 UBA3 UBA52 UBAC1 UBAP2 UBB UBC UBE2A UBE2B UBE2D1 UBE2D2 UBE2D3 UBE2E1 UBE2G1 UBE2G2 UBE2H UBE2I UBE2L3 UBE2N UBE2Q1 UBE2V2 UBE3A UBE3C UBE4A UBE4B UBL3 UBL4A UBL5 UBP1 UBQLN2 UBR2 UBR4 UBR5 UBXN1 UBXN4 UFC1 UFD1 UFL1 UFM1 UFSP2 UGCG UGP2 UNC119B UNG UNKL UPF1 UPF2 UPF3A UQCR10 UQCR11 UQCRB UQCRC1 UQCRC2 UQCRH UQCRQ URGCP URI1 UROD USE1 USF2 USO1 USP1 USP10 USP11 USP12 USP14 USP15 USP16 USP22 USP33 USP34 USP4 USP47 USP6 USP7 USP8 USP9X UTP11 UTP3 UTP6 UXT VAMP3 VAPA VAPB VAT1 VAV2 VBP1 VCL VCP VDAC2 VDAC3 VEZF1 VIM VKORC1 VMP1 VOPP1 VPS11 VPS13D VPS26A VPS26C VPS28 VPS35 VPS37C VPS4A VPS4B VPS52 VPS72 VTI1B WAC WAPL WARS1 WAS WASHC2C WASHC4 WBP11 WDR1 WDR12 WDR13 WDR41 WDR45 WDR45B WDR47 WDR48 WDR6 WDR82 WDR83OS WDTC1 WIPF2 WIPI2 WNK1 WSB1 WSB2 WTAP WWOX WWP1 WWP2 XKR8 XPC XPNPEP1 XPNPEP3 XPO1 XPO6 XRCC2 XRCC5 XRCC6 YARS1 YBX3 YIPF6 YLPM1 YME1L1 YPEL5 YTHDC1 YTHDF1 YTHDF2 YTHDF3 YWHAB YWHAE YWHAQ YWHAZ YY1 YY1AP1 ZBED1 ZBED5 ZBTB18 ZBTB35 ZBTB38 ZC3H11A ZC3H14 ZC3H15 ZC3H7B ZCCHC8 ZDHHC6 ZDHHC7 ZFAND5 ZFAND6 ZFP36L1 ZFP36L2 ZFR ZFYVE16 ZHX2 ZMIZ1 ZMPSTE24 ZMYM2 ZMYND10 ZMYND11 ZMYND8 ZNF146 ZNF148 ZNF160 ZNF184 ZNF207 ZNF236 ZNF24 ZNF267 ZNF292 ZNF331 ZNF335 ZNF337 ZNF394 ZNF410 ZNF44 ZNF451 ZNF512 ZNF592 ZNF611 ZNF638 ZNF76 ZNF91 ZRSR2 ZZEF1
Column: 1756-0381-5-18-S5.xlsx-Housekeepers_e-Unnamed_2

Genes (2143): AARS1 AASDHPPT ABCD3 ABCF1 ABI1 ABL1 ABLIM1 ACAA1 ACADM ACADVL ACAP2 ACAT1 ACBD3 ACIN1 ACLY ACP1 ACSL1 ACSL3 ACTA2 ACTB ACTG1 ACTN4 ACTR10 ACTR1A ACTR1B ACTR2 ACTR3 ADAM10 ADAR ADD1 ADD3 ADH5 ADI1 ADNP ADRM1 ADSL ADSS2 AFF1 AFTPH AGAP5 AGFG1 AGL AHCYL1 AHNAK AHSA1 AIP AKAP1 AKAP11 AKAP9 AKR1A1 AKR1B1 AKR7A2 ALDH9A1 ALDOA ALG5 ALMS1 AMD1 AMZ2 ANAPC13 ANAPC5 ANGEL2 ANKHD1 ANKRD10 ANKRD17 ANKRD27 ANKRD46 ANP32A ANP32B ANP32E ANXA5 ANXA6 ANXA7 AP2A2 AP2M1 AP2S1 AP3D1 AP3S2 AP5M1 APC APEX1 APH1A API5 APLP2 APMAP APP APRT ARCN1 ARF1 ARF3 ARF4 ARF6 ARFGAP2 ARFGEF1 ARFGEF2 ARGLU1 ARHGAP1 ARHGDIA ARHGEF7 ARID1A ARID4B ARID5B ARIH1 ARIH2 ARL1 ARL10 ARL2 ARL3 ARL5A ARL6IP1 ARL6IP4 ARL6IP5 ARL8B ARMC1 ARMCX3 ARPC1A ARPC2 ARPC3 ARPC5 ARPC5L ARPP19 ASAH1 ASMTL ASNSD1 ASXL2 ATF2 ATF4 ATG12 ATG14 ATG3 ATIC ATM ATMIN ATP13A3 ATP1A1 ATP1B3 ATP2A2 ATP2B1 ATP2B4 ATP5F1A ATP5F1B ATP5F1C ATP5F1D ATP5F1E ATP5IF1 ATP5MC2 ATP5MC3 ATP5ME ATP5MF ATP5MG ATP5MJ ATP5PB ATP5PD ATP5PF ATP6AP1 ATP6AP2 ATP6V0B ATP6V0C ATP6V0D1 ATP6V0E1 ATP6V1A ATP6V1B2 ATP6V1D ATP6V1E1 ATP6V1F ATP6V1G1 ATP6V1H ATP8B1 ATR ATRAID ATRX ATXN1 ATXN10 ATXN2 ATXN7 ATXN7L3B AUP1 AURKAIP1 AZIN1 B2M B4GALT5 BABAM1 BAG1 BAG6 BAZ1B BBX BCAP31 BCAS2 BCL2L13 BCL6 BCL7B BCLAF1 BECN1 BFAR BICD2 BICRAL BIRC2 BLCAP BLOC1S1 BLTP1 BLTP2 BLVRA BMI1 BMS1 BNIP3 BNIP3L BRD2 BRD3 BRD4 BRD8 BSDC1 BSG BTAF1 BTBD1 BTF3 BTG1 BUB3 BUD23 BUD31 BZW1 BZW2 C11orf58 C19orf53 C1QBP C1orf174 C2CD5 C3orf62 C5orf15 C6orf62 CAB39 CACYBP CALCOCO1 CALCOCO2 CALM1 CALM2 CALM3 CALR CAMLG CANX CAP1 CAPN2 CAPNS1 CAPRIN1 CAPZA1 CAPZA2 CAPZB CARS1 CARS2 CASC3 CASK CAST CAT CBX1 CBX3 CBX6 CBX7 CC2D1A CCDC28A CCDC47 CCDC90B CCDC92 CCNB1IP1 CCNC CCNG1 CCNG2 CCNI CCNL1 CCT2 CCT3 CCT4 CCT5 CCT6A CCT7 CCT8 CD164 CD46 CD47 CD59 CD63 CD74 CD81 CD9 CD99 CDC123 CDC16 CDC37 CDC42 CDC50A CDC5L CDIPT CDK10 CDK11A CDK13 CDK17 CDK2AP1 CDK4 CDK5RAP3 CDKN1B CDV3 CEBPB CEBPZ CELF2 CEP350 CERS2 CERT1 CES2 CETN2 CETN3 CFAP20 CFAP206 CFAP298 CFDP1 CFL1 CFLAR CHD1 CHD1L CHD4 CHD8 CHD9 CHERP CHMP1A CHMP2A CHMP2B CHMP4A CHMP5 CHMP7 CHORDC1 CHPT1 CHTOP CIAO1 CIAO2B CIB1 CIRBP CISD1 CKAP4 CLASP1 CLASRP CLCN3 CLDND1 CLINT1 CLIP1 CLK1 CLK4 CLNS1A CLSTN1 CLTA CLTB CLTC CMC2 CMPK1 CMTM6 CNBP CNDP2 CNIH1 CNOT1 CNOT2 CNOT7 CNP CNPY2 COA3 COA4 COA8 COMMD3 COMMD8 COMT COPA COPB1 COPB2 COPG1 COPS2 COPS4 COPS5 COPS6 COPS7A COPS8 COPZ1 COTL1 COX11 COX4I1 COX5A COX5B COX6A1 COX6B1 COX6C COX7A2 COX7A2L COX7B COX7C COX8A COXFA4 CPSF1 CPSF7 CRBN CREB3L2 CREBBP CREBL2 CREG1 CRIM1 CRK CRKL CRTC3 CS CSDE1 CSE1L CSNK1A1 CSNK1E CSNK1G2 CSNK2A1 CSNK2B CSRP1 CSTB CTBP1 CTCF CTDNEP1 CTDSP2 CTNNA1 CTNNB1 CTNNBL1 CTR9 CTSB CUEDC2 CUL3 CUL4B CUL5 CUTA CUX1 CYB5A CYB5R3 CYC1 CYCS CYTH1 DAD1 DAP3 DARS1 DAZAP1 DAZAP2 DBI DBT DCAF6 DCLRE1C DCTN1 DCTN2 DCTN3 DCTN6 DCXR DDB1 DDHD2 DDIT4 DDOST DDX1 DDX17 DDX18 DDX21 DDX24 DDX27 DDX39A DDX3X DDX42 DDX47 DDX5 DECR1 DEDD DEGS1 DEK DENND5A DENR DESI2 DGCR2 DGLUCY DGUOK DHPS DHRS7 DHX15 DHX29 DHX30 DHX40 DHX9 DIABLO DICER1 DIMT1 DLD DLG1 DLST DMAC2 DMTF1 DMXL1 DNAAF5 DNAJA1 DNAJA2 DNAJA3 DNAJB1 DNAJB14 DNAJB6 DNAJB9 DNAJC13 DNAJC2 DNAJC25 DNAJC7 DNAJC9 DNTTIP2 DPH5 DPM1 DPP8 DPYSL2 DR1 DRAP1 DRG1 DROSHA DSTN DUSP1 DUSP22 DUSP6 DUT DVL1 DYNC1H1 DYNC1LI2 DYNLL1 DYNLRB1 DYNLT1 DYNLT3 DYRK1A EAPP EBAG9 EBNA1BP2 EBP ECHS1 ECPAS EDF1 EED EEF1D EEF2 EFCAB14 EFR3A EGLN2 EI24 EIF1 EIF1AX EIF1B EIF2AK1 EIF2AK2 EIF2B1 EIF2B2 EIF2S1 EIF2S2 EIF3A EIF3B EIF3CL EIF3D EIF3E EIF3G EIF3H EIF3I EIF3J EIF3K EIF3L EIF3M EIF4A2 EIF4A3 EIF4B EIF4E EIF4G1 EIF4G2 EIF4H EIF5 EIF5B EIF6 ELMO2 ELOB ELOC ELOVL1 ELOVL5 ELP1 EMC2 EMC3 EMC7 ENGASE ENO1 ENOPH1 ENSA ENTPD4 ENY2 EP300 EPM2AIP1 EPRS1 EPS15 ERBIN ERGIC2 ERGIC3 ERH ERP29 ERP44 ESD ESF1 ETF1 ETFA ETFB EVL EWSR1 EXOC1 EXOC7 EXOSC10 EXOSC7 EXOSC8 EZH1 FAM120A FAM162A FAM168B FAM193A FAM20B FAM32A FAM3C FAM50A FAM89B FASTK FBL FBXL5 FBXO11 FBXO21 FBXO3 FBXO7 FBXO9 FBXW11 FBXW4 FBXW7 FDFT1 FDPS FEM1B FEZ2 FGFR1 FH FIBP FIP1L1 FIS1 FKBP1A FKBP3 FKBP4 FLII FLNA FLOT1 FMR1 FNBP1 FNBP4 FNDC3A FNTA FOXJ3 FOXN3 FOXO3 FTH1 FTO FUBP1 FUBP3 FUS FXR1 FYN G3BP1 G3BP2 GABARAP GABARAPL1 GABARAPL2 GADD45B GAK GALNT1 GALNT2 GANAB GAPDH GAPVD1 GAR1 GATAD1 GATD3 GCC2 GDI1 GDI2 GET1 GGA1 GGCT GGNBP2 GHITM GID8 GIGYF2 GLG1 GLO1 GLOD4 GLT8D1 GLUD1 GLUL GLYR1 GMFB GMPR2 GNAI3 GNAS GNB1 GNB2 GNG5B GNL3 GNPAT GNPTAB GNS GOLGA2 GOLGA4 GOLGA5 GOLGA7 GOLGA8A GOLGB1 GOLPH3 GORASP2 GOSR1 GPBP1L1 GPI GPS2 GPX4 GRB2 GRHPR GRN GRSF1 GSTK1 GSTO1 GSTP1 GTF2A2 GTF2H3 GTF2H5 GTF2I GTF3A GTPBP4 GTPBP8 GTSE1 GUK1 GUSB GYG1 H2AX H2AZ1 H2AZ2 H3-3B H3-5 HACD2 HADH HADHA HADHB HARS1 HAUS2 HAX1 HBB HBP1 HCFC1R1 HDAC1 HDAC2 HDAC3 HDDC2 HDGF HDHD5 HDLBP HECA HELZ HERC1 HERC2 HERPUD1 HEXB HEXIM1 HIBCH HIF1A HIGD1A HINT1 HIPK1 HIVEP2 HLA-A HLA-B HLA-C HLA-DPA1 HLA-DRB1 HLA-DRB4 HLA-E HLA-F HLA-G HLTF HMBOX1 HMG20A HMGB1 HMGB2 HMGCS1 HMGN1 HMGN3 HMGN4 HNRNPA0 HNRNPA1 HNRNPA2B1 HNRNPA3 HNRNPAB HNRNPC HNRNPD HNRNPDL HNRNPH1 HNRNPH2 HNRNPH3 HNRNPK HNRNPL HNRNPM HNRNPR HNRNPU HNRNPUL1 HPF1 HPRT1 HSBP1 HSD17B12 HSD17B4 HSP90AA1 HSP90AB1 HSP90B1 HSPA1A HSPA1B HSPA4 HSPA5 HSPA9 HSPB1 HSPE1 HSPH1 HTATSF1 HUWE1 HYOU1 IARS1 IARS2 IBTK ICE1 ID2 IDH1 IDH2 IDH3B IDH3G IDI1 IDS IER2 IER5 IFITM1 IFITM2 IFITM3 IFNGR1 IFNGR2 IFRD1 IFT20 IFT25 IFT57 IGBP1 IK IL10RB IL6ST ILF2 ILF3 IMMT IMP3 IMPA1 IMPDH2 IPO5 IPO7 IPO9 IRAK1 IRF3 ISCA1 ISCU ITGAE ITGB1 ITGB1BP1 ITM2A ITM2B ITPK1 ITPRID2 ITSN2 IVNS1ABP JAK1 JARID2 JMJD1C JTB JUN JUND KARS1 KAT2B KAT6A KAT6B KBTBD2 KCMF1 KCTD7 KDELR2 KDM2A KDM3A KDM3B KDM5A KDSR KHDC4 KHDRBS1 KHSRP KIAA0232 KIDINS220 KIF23 KIF5B KLHDC10 KLHDC2 KLHDC3 KLHL24 KLHL9 KMT5B KPNA3 KPNA6 KPNB1 KRAS KRCC1 KRR1 KRT10 KTN1 LAMP1 LAMP2 LAMTOR3 LAMTOR5 LANCL1 LAP3 LAPTM4A LARP1 LARP4 LARP7 LARS1 LASP1 LBR LDHA LDHB LEPROT LEPROTL1 LGALS1 LGALS3 LIMS1 LIN7C LIPA LITAF LMBRD1 LMNA LMO2 LMO4 LPGAT1 LPIN1 LRPAP1 LRPPRC LRRC40 LRRC47 LRRC8D LRRFIP1 LSM1 LSM14A LSM3 LSM4 LSM5 LSM6 LSS LTA4H LTN1 LUC7L2 LUC7L3 LYPLA1 M6PR MACF1 MACROH2A1 MADD MAEA MAGED1 MAML1 MAN1A2 MAN2A1 MAN2A2 MAP1LC3B MAP2K1 MAP2K2 MAP3K4 MAP3K5 MAP3K7 MAP4 MAP7D1 MAPK1IP1L MAPK6 MAPRE1 MARCHF6 MARCHF7 MARCKS MARF1 MARK3 MAT2A MAT2B MATR3 MAX MBD4 MBNL1 MBNL2 MBTPS1 MCFD2 MCL1 MCM3AP MCUR1 MDH1 MDH2 ME2 MEA1 MEAF6 MED13 MED13L MED15 MED23 MED4 MEF2A METAP2 METTL3 METTL5 METTL9 MFAP1 MFF MFN2 MFSD1 MICU2 MKNK2 MKRN1 MLEC MLF2 MLH1 MLX MMADHC MMS19 MMUT MON2 MORC2 MORF4L1 MORF4L2 MPC1 MPC2 MPHOSPH8 MPRIP MRFAP1L1 MRM2 MRPL18 MRPL20 MRPL24 MRPL3 MRPL33 MRPL34 MRPL40 MRPL49 MRPL57 MRPL9 MRPS10 MRPS18B MRPS22 MRPS27 MRPS31 MRPS33 MRPS35 MSANTD2 MSH6 MSN MT-ND5 MT2A MTA1 MTCH1 MTCH2 MTDH MTIF2 MTMR1 MTMR4 MTMR6 MTREX MTSS1 MTX2 MXRA7 MYCBP2 MYDGF MYG1 MYL12A MYL12B MYL6 MZT2A MZT2B N4BP2L2 NAA35 NAA50 NAA60 NACA NADK NAE1 NAP1L1 NAP1L4 NAPA NARF NARS1 NASP NAXD NBN NBPF1 NBPF15 NBPF9 NBR1 NCBP2 NCOA1 NCOA2 NCOA4 NCOA6 NCOR1 NCOR2 NCSTN NDEL1 NDFIP1 NDRG1 NDUFA1 NDUFA10 NDUFA13 NDUFA2 NDUFA3 NDUFA5 NDUFA6 NDUFA7 NDUFAB1 NDUFAF3 NDUFB1 NDUFB11 NDUFB2 NDUFB3 NDUFB4 NDUFB5 NDUFB6 NDUFB7 NDUFB8 NDUFC1 NDUFC2 NDUFS1 NDUFS2 NDUFS3 NDUFS4 NDUFS5 NDUFS6 NDUFS8 NDUFV1 NDUFV2 NECAP1 NEDD8 NEK7 NEK9 NELFA NELFB NELFCD NEMF NET1 NFATC2IP NFE2L1 NFE2L2 NFKBIA NFU1 NFYC NGDN NGLY1 NGRN NHP2 NIPSNAP2 NISCH NKTR NME2 NMRK1 NMT1 NOAZFP NOL11 NOL12 NOL7 NOL9 NOLC1 NOMO1 NONO NOP10 NOP53 NOP56 NOTCH2 NPC2 NPEPPS NPTN NR3C1 NRDC NRIP1 NSA2 NSFL1C NSL1 NT5C2 NTAN1 NUCB2 NUCKS1 NUDCD3 NUDT3 NUDT4 NUMA1 NUP133 NUP153 NUP43 NUP50 NUP54 NUTF2 NXF1 OAT OAZ1 OAZ2 ODC1 OGA OGT OLA1 OPTN OS9 OSBP OSBPL8 OSBPL9 OTUB1 OTUD4 OXA1L P4HB PA2G4 PABPC1 PABPC3 PABPC4 PABPN1 PACSIN2 PAF1 PAFAH1B1 PAICS PAIP1 PAK2 PANK2 PANK3 PAPOLA PAPSS1 PARK7 PARP1 PARP6 PCBP1 PCGF3 PCID2 PCM1 PCMT1 PCMTD2 PCNP PDCD10 PDCD4 PDCD6IP PDE4C PDE8A PDHA1 PDHB PDHX PDIA3 PDIA6 PDLIM5 PDPK1 PDS5A PDXDC1 PDXK PEA15 PEBP1 PEDS1 PEF1 PELI1 PFDN2 PFDN4 PFDN5 PFKFB3 PFKL PFN1 PGAM1 PGK1 PGLS PGM1 PGRMC1 PGRMC2 PHB1 PHB2 PHC2 PHF20 PHF3 PHIP PHKB PI4KA PI4KB PIAS1 PICALM PIGF PIGG PIK3C2A PIK3R1 PIKFYVE PIN1 PIN4 PITPNA PITPNB PITRM1 PJA2 PKM PKN2 PLEKHB2 PLPBP PMM1 PMPCB PNISR PNMA1 PNN PNPO PNRC1 POLDIP2 POLDIP3 POLG POLR1B POLR1D POLR2B POLR2C POLR2E POLR2F POLR2G POLR2H POLR2I POLR2K POLR2L POMP PPA1 PPA2 PPFIA1 PPIB PPID PPIG PPM1A PPM1B PPP1CA PPP1CB PPP1CC PPP1R11 PPP1R12A PPP1R7 PPP2CA PPP2CB PPP2R1A PPP2R2A PPP2R5C PPP3CA PPP3CB PPP6C PPP6R1 PPT1 PQBP1 PRCP PRDX1 PRDX2 PRDX3 PRDX6 PREPL PRICKLE4 PRKACB PRKAR1A PRKAR2A PRKCI PRMT1 PRNP PRP4K PRPF19 PRPF31 PRPF40A PRPF8 PRPSAP1 PRRC2C PSAP PSIP1 PSMA1 PSMA2 PSMA3 PSMA4 PSMA5 PSMA7 PSMB1 PSMB2 PSMB3 PSMB4 PSMB5 PSMB6 PSMB7 PSMC2 PSMC4 PSMC5 PSMC6 PSMD1 PSMD10 PSMD11 PSMD12 PSMD13 PSMD14 PSMD2 PSMD3 PSMD4 PSMD6 PSMD7 PSMD8 PSMF1 PSMG2 PTBP1 PTDSS1 PTGES3 PTOV1 PTP4A1 PTP4A2 PTPA PTPN11 PTTG1IP PUF60 PUM1 PUM2 PURA PWP1 PYROXD1 QKI R3HCC1 R3HDM1 R3HDM2 RAB11A RAB11FIP2 RAB14 RAB1A RAB1B RAB21 RAB2A RAB3GAP1 RAB3GAP2 RAB4A RAB5A RAB5B RAB5IF RAB6A RAB7A RAB8A RAB9A RABAC1 RABGAP1 RABGGTB RAC1 RACK1 RAD1 RAD21 RAD23A RAD23B RAE1 RAF1 RALB RALBP1 RALGAPA1 RALY RAN RANBP2 RANBP6 RANBP9 RANGRF RAP1A RAP2A RAPGEF2 RASA1 RB1 RB1CC1 RBBP4 RBBP6 RBBP7 RBL2 RBM14 RBM22 RBM23 RBM25 RBM26 RBM3 RBM34 RBM39 RBM5 RBM6 RBM8A RBMS1 RBPJ RCHY1 RCN2 RDH11 REEP5 REPIN1 RER1 RERE RETREG2 RETREG3 REV1 REX1BD REXO2 RFK RGP1 RGPD3 RHOA RHOQ RHOT1 RIC8A RING1 RIOK3 RIOX2 RLIG1 RMND5A RNASEH1 RNF10 RNF103 RNF11 RNF114 RNF115 RNF13 RNF187 RNF34 RNF4 RNF5 RNF6 RNF7 RNH1 RO60 ROCK1 RPA1 RPA2 RPF1 RPL11 RPL13 RPL15 RPL18 RPL18A RPL22 RPL26L1 RPL27 RPL28 RPL3 RPL30 RPL31 RPL34 RPL35 RPL35A RPL36 RPL36A RPL36AL RPL37 RPL37A RPL5 RPL8 RPL9 RPLP2 RPN1 RPN2 RPS10 RPS14 RPS16 RPS17 RPS18 RPS19 RPS20 RPS21 RPS24 RPS27L RPS29 RPS3 RPS4X RPS5 RPS6 RPS6KA2 RPS7 RPS9 RRAGA RRAGC RRM1 RRP1B RSL24D1 RSRC2 RSRP1 RTCA RTCB RTF1 RTF2 RTN3 RTN4 RTRAF RUFY1 RUFY3 RWDD1 RXYLT1 RYBP RYK S100A10 S100A6 SACM1L SAE1 SAFB SAFB2 SAMM50 SAP18 SAR1A SARAF SART1 SART3 SAT1 SATB1 SCAF11 SCAF8 SCAMP1 SCAMP3 SCAP SCFD1 SCP2 SDCBP SDF4 SDHB SDHD SDR39U1 SEC11A SEC13 SEC14L1 SEC16A SEC22B SEC23A SEC23B SEC24B SEC24C SEC31A SEC61B SEC61G SEC62 SEC63 SECISBP2 SECISBP2L SEH1L SEL1L SELENOW SENP5 SENP6 SEPHS2 SERBP1 SERF2 SERINC1 SERINC3 SERP1 SET SETD1B SETD3 SETD5 SF1 SF3A1 SF3B1 SF3B2 SF3B5 SFPQ SGK1 SH3BGRL SH3BP5 SH3GLB1 SH3YL1 SHLD2 SHOC2 SIAH1 SIDT2 SIK3 SKIC3 SKIC8 SKP1 SLBP SLC11A2 SLC20A1 SLC25A11 SLC25A3 SLC25A36 SLC25A44 SLC25A5 SLC25A6 SLC2A11 SLC30A9 SLC35E1 SLC35E2B SLC38A2 SLC39A6 SLC5A3 SLC9B2 SLIRP SLK SLTM SMAP1 SMARCA2 SMARCA4 SMARCA5 SMARCC2 SMARCE1 SMC1A SMG7 SMIM7 SMN1 SMNDC1 SMURF2 SNAP23 SNAPC5 SND1 SNF8 SNN SNRK SNRNP200 SNRNP27 SNRNP35 SNRNP70 SNRPB SNRPB2 SNRPD1 SNRPD2 SNRPD3 SNRPF SNRPN SNU13 SNW1 SNX27 SNX3 SNX4 SNX5 SOD1 SON SOS2 SP3 SPAG7 SPAG9 SPART SPCS1 SPCS3 SPEN SPG11 SPG21 SPG7 SPOP SPSB3 SPTBN1 SPTLC1 SQSTM1 SREK1 SRGN SRI SRP14 SRP54 SRP72 SRPK2 SRPRA SRPRB SRRM1 SRRM2 SRRT SRSF1 SRSF11 SRSF2 SRSF3 SRSF4 SRSF5 SRSF6 SRSF7 SRSF8 SRSF9 SS18L2 SSB SSBP1 SSR1 SSR2 SSR4 ST13 STAG2 STAMBP STARD7 STAT1 STAT3 STAU1 STIP1 STK24 STOM STRAP STUB1 STX16 STX4 STX8 STXBP3 SUB1 SUCLA2 SUCLG1 SUCO SUGP2 SULT1A4 SUMO2 SUMO3 SUMO4 SUN1 SUN2 SUPT16H SUPT5H SUPT7L SURF1 SUZ12 SYF2 SYNCRIP SYNJ2BP SYPL1 TAB2 TACC1 TAF10 TAF11 TAF15 TAF1D TAF7 TAF9 TALDO1 TANK TAOK3 TAPBP TARDBP TARS1 TASOR TASOR2 TAX1BP1 TAX1BP3 TBC1D15 TBC1D5 TBC1D9B TBCB TBK1 TCAF1 TCEA1 TCEAL4 TCERG1 TCF12 TCF25 TCF4 TCF7 TDP2 TECR TENT4A TERF2 TERF2IP TEX2 TFDP1 TFE3 TFRC TGOLN2 THAP12 THAP4 THOC1 THOC2 THOC7 THUMPD1 THYN1 TIA1 TIAL1 TIMCC TIMM13 TIMM17A TIMM23 TIMM8B TIPRL TKT TLE5 TLK1 TM2D1 TM2D3 TM9SF2 TM9SF3 TMBIM1 TMBIM4 TMBIM6 TMCO1 TMED10 TMED2 TMED5 TMED7 TMED9 TMEM106B TMEM123 TMEM126B TMEM131 TMEM134 TMEM214 TMEM258 TMEM41B TMEM43 TMEM50B TMEM59 TMEM87A TMEM9B TMSB10 TMX1 TMX2 TMX4 TNIP1 TNKS2 TNPO1 TNPO2 TNPO3 TNRC6B TOB1 TOB2 TOMM20 TOMM40 TOMM7 TOMM70 TOP1 TOP2B TOR1AIP1 TPD52L2 TPI1 TPP2 TPR TPT1 TRA2A TRA2B TRAK2 TRAM1 TRAPPC3 TRAPPC4 TRAPPC8 TRIM28 TRIM33 TRIM44 TRIM8 TRIP12 TRIP6 TRMT112 TSC1 TSC22D1 TSC22D2 TSC22D3 TSEN34 TSG101 TSLIG3A TSN TSNAX TSPAN3 TSPAN31 TSPYL1 TSPYL4 TSR1 TSR2 TTC19 TTC3 TTF1 TTI1 TUBA1A TUBA1B TUBA1C TUBA3C TUBA4A TUBB TUBB3 TUBB4B TUBGCP2 TUFM TUG1 TWF1 TXN TXN2 TXNDC15 TXNDC5 TXNDC9 TXNIP TXNL1 TXNL4A TXNRD1 U2AF1 U2AF2 U2SURP UBA1 UBA2 UBA3 UBA52 UBAP1 UBAP2 UBB UBC UBE2A UBE2B UBE2D2 UBE2D3 UBE2E1 UBE2G1 UBE2G2 UBE2I UBE2K UBE2L3 UBE2N UBE2Q1 UBE2V2 UBE2Z UBE3A UBE3C UBE4A UBE4B UBL3 UBL5 UBN1 UBP1 UBQLN2 UBR2 UBR4 UBR5 UBXN1 UBXN4 UBXN6 UBXN7 UFC1 UFD1 UFL1 UFM1 UFSP2 UGCG UGP2 UNC119B UNC50 UPF3A UQCR10 UQCR11 UQCRB UQCRC1 UQCRC2 UQCRH UQCRQ UROD USO1 USP1 USP10 USP11 USP12 USP14 USP16 USP22 USP33 USP34 USP4 USP47 USP48 USP7 USP8 USP9X UXT VAMP3 VAMP4 VAMP7 VAPA VBP1 VCL VCP VDAC1 VDAC2 VDAC3 VEZF1 VGLL4 VIM VKORC1 VMP1 VOPP1 VPS13C VPS26A VPS28 VPS35 VPS4A VPS4B VPS52 VTI1B WAC WAPL WARS1 WASHC2C WASHC4 WBP11 WDR1 WDR26 WDR45 WDR45B WDR6 WDR82 WDR83OS WIPF2 WIPI2 WNK1 WSB1 WSB2 WTAP WWP1 XPC XPNPEP1 XPNPEP3 XPO1 XRCC5 XRCC6 YBX3 YIPF6 YLPM1 YME1L1 YPEL5 YTHDC1 YTHDC2 YTHDF1 YTHDF2 YTHDF3 YWHAB YWHAE YWHAQ YWHAZ YY1 YY1AP1 ZBED5 ZBTB18 ZBTB35 ZBTB38 ZC3H11A ZC3H13 ZC3H14 ZC3H15 ZC3H4 ZC3H7A ZC3H7B ZDHHC17 ZDHHC6 ZDHHC7 ZFAND5 ZFAND6 ZFP36L1 ZFP36L2 ZFR ZKSCAN1 ZMIZ1 ZMPSTE24 ZMYM2 ZMYND11 ZMYND8 ZNF106 ZNF12 ZNF146 ZNF148 ZNF160 ZNF207 ZNF24 ZNF292 ZNF302 ZNF32 ZNF331 ZNF337 ZNF410 ZNF44 ZNF451 ZNF573 ZNF587 ZNF611 ZNF638 ZNF91 ZNHIT1 ZNHIT3 ZSCAN18 ZSWIM8
Column: 1756-0381-5-18-S5.xlsx-Housekeepers_f-Unnamed_2

Paper: PMC3599960 (part 2 of 3)
